Source: Rummagene, which extracts columns of genes from supplementary tables. Genes are given as human symbols even where the study used another organism, and not in the table's order.

Genes (20): GPT2, CNGB3, ESCO2, NDUFS4, CYP11B1, CNGA3, GNE, DSE, FXN, VAC14, LIPA, BLM, ARSA, AIRE, CFTR, TYMP, GJB2, USH2A, AGXT, COL6A2
Column: MGG3-9-e1756.nxml--Gene
Caption: used to target the single nucleotide variants (SNVs)/small insertions/small deletions in Tables 1 and **2**  Metadata for variants assayed by high throughput sequencing in this reportAGXTAIREARSABLMCFTRCNGA3CNGB3COL6A2CYP11B1DSEESCO2FXNGJB2GNEGPT2LIPANDUFS4TYMPUSH2AVAC14

Genes (11): ABCA4, DSG1, OAT, PIGC, IVD, EYS, ATP6V1B1, LCA5, CAPN3, KCTD7, VSX2
Column: MGG3-9-e1756-s001.xlsx-Table_S1-Gene
Caption: 1990. We note that other disease‐causing variants were reported previously in Syrian Jews (Table **S1**)  Table S1  Click here for additional data file

Paper: PMC8404236
